Paper: PMC13753672 (part 54 of 61)
Source: Rummagene, which extracts columns of genes from supplementary tables. Genes are given as human symbols even where the study used another organism, and not in the table's order.

Column: PTR-40-6154-s001.xlsx-Sheet1-Unnamed_187
Genes (2332): CEP128, ARL5C, H4C14, YAE1, KRT16, YPEL4, IQGAP3, ZFHX3, CREBRF, ARHGAP18, EIF2AK4, WT1, ANKRD55, NF1, CEP83, TMED5, FKBP3, MITF, MPDZ, INTS2, KANSL1, DPH5, ABCB11, DCLK2, DOT1L, ZKSCAN8, TMEM25, KCNAB1, MCM3, MLKL, RFC1, PSIP1, BCLAF3, PPIG, ADM, PDIK1L, RUFY2, PARVG, NUP210L, ANKRD35, ERLEC1, TRIM39, HJURP, TAF3, FHIP2B, DLX1, ELOVL6, REV1, TRIM6, PAK6, DNAJC3, CDC73, PLA2G4A, BMS1, WAC, SDCBP2, PRR18, BMPR2, PAXIP1, ACRBP, SFMBT2, FAM133B, PLA2G4B, LAS1L, MYO1A, NCOA6, ADAM12, RNPC3, AGO3, TRPS1, MEF2A, CKAP5, STX3, TNFAIP3, KDM5A, RBM28, TOP2B, TCERG1, RMI2, GABPB2, ZBTB10, TOP1, DZIP1, BACH2, HSP90AA1, INPP4A, ANKRD11, GPRASP1, TBK1, SLC7A3, LARP4, AKAP9, CYP11B1, TBC1D32, KDM6A, RAB32, GNL2, UBA5, SENP6, SERAC1, MEGF10, STXBP2, HAUS6, TNRC6A, PAXBP1, LYAR, PDE4DIP, KANTR, SNRPA1, ADAMTS1, EHF, MELK, MPHOSPH8, SETX, GSPT1, ESPL1, PHIP, PRIMPOL, PTAR1, AKAP8, BIRC6, NAA50, UBR5, USP40, S100A3, ZMAT1, EIF3A, MSI2, PRPF3, SPAG5, COL20A1, SEMA3C, MTX3, INTS6, APLNR, RIOK2, ZHX1, TMEM154, ZC3H13, LIN7C, TNNI3, SMG7, RALGPS2, NINL, NSD1, GCFC2, ATXN3, TRPM3, CENPI, SHPRH, CCN2, AMN1, ETV5, PPFIA4, PSME4, NMT2, PHF20L1, CEP55, HECTD2, SH3RF2, TTBK2, NASP, ARHGAP5, OFD1, TRPM7, DNAI4, LIME1, TNRC6B, LRRC32, CCNT2, THUMPD3, CCDC122, OAS2, BBS7, SRCIN1, RSPH10B, MATR3, TINCR, RAPH1, SLC15A2, KMT2A, MCM8, EGR3, ZBTB11, ZNF148, UBR3, INCENP, LENG8, HSBP1L1, RO60, TRIM71, GALNT15, SPTBN1, CFAP69, TOMM70, CCDC112, SYNE2, FBXO48, TARDBP, RNFT2, INTS8, AP4E1, JAK2, NCAPG2, UVSSA, VPS13B, RNF170, ZFP37, CBS, ITGA1, RUBCNL, TTLL4, KIF1B, STARD4, LMBRD2, TMEM184C, MR1, MYSM1, CSF1, SGCD, TBCE, ALG13, ARHGAP21, BPTF, POLE, RYR1, LVRN, GARIN1A, ENAH, PHTF2, GPR160, NPM2, SMARCA2, SEC31B, CAMK1D, COPS2, SFXN2, ANKHD1, PELI1, KIF4A, DIAPH3, WDR44, ALKBH8, DPF1, MCM10, ZDHHC21, RPF2, TRIM24, PRKCG, FAM204A, GOLIM4, MYO10, MALT1, MORC3, LIG4, NABP1, HERC2, DFFB, DEK, STARD6, ERBIN, RBM6, MAP3K15, TMEM243, ZNF318, SNAI2, NKAP, SPTB, ARHGAP19, PNMA1, ARHGEF6, ANKRD23, BAIAP2L1, PARP14, EFCAB8, P4HA3, SRSF5, SYNE1, HEMK2, DNA2, SEC14L5, BCLAF1, PARPBP, SHOC2, ZNF260, SINHCAF, CEBPZ, CCNA2, TAOK1, BBX, MPP2, CFAP97, SAMD9L, HYCC2, MAMDC4, STMN4, STAG1, SEC11C, CCDC138, COLEC12, SMC5, ATRX, CABYR, KCNAB3, HECTD4, MBD5, MSH3, ZBTB42, PPP3CA, ZFP62, CDKN3, RORA, KDM7A, ZEB2, TFRC, SRFBP1, DNASE1, NSD3, CCDC50, PRP4K, CUL1, TIPIN, CLCF1, BCL2, CASK, CENPK, NEB, N4BP2L2, NAA16, CALCRL, PTEN, BBOF1, IQCB1, ACBD5, BORA, ENOX2, ZRANB1, SLC18A2, ZFHX4, SUGP2, FAM135B, GBP3, KMT5A, BUB1, LATS1, HNRNPDL, F5, LRP2BP, ANLN, MIS18BP1, UPF3B, DYNC2I1, LRP2, SLC5A8, SLC4A8, IFIT2, NKAPD1, HIVEP1, ATF2, ZMYND11, GABRE, SAXO4, ALPK1, DHX9, LUC7L2, XRCC3, TAS1R2, CENPQ, DDAH1, MOB3C, TOPBP1, LCA5, CIBAR1, MBTPS2, IFT74, NMD3, MYBL2, UHRF1, NCAM1, IK, IMPACT, MIA3, ESF1, R3HDM1, EIF5B, CASP8AP2, B3GAT2, SCFD1, SMIM15, MAML2, DMXL1, SETD2, FTSJ3, LTV1, TRPC1, PINX1, SYT12, SYCP1, SV2A, DBT, MBLAC2, PRC1, MLLT10, MROH2A, YTHDF3, PLK4, PDS5A, TXLNG, MIA2, CCL20, SPDL1, RASAL2, EFCAB14, ECT2, PGGT1B, COL7A1, IRF5, RB1CC1, CPT1B, FYCO1, AFDN, CNTLN, PRKCZ, ZFYVE16, ZKSCAN2, C1GALT1, VPS37A, KIF15, PCDH9, NAA25, CEP350, TMF1, USP34, FAM111A, DEPDC1, TAF1A, CHMP4C, LRRC45, SASS6, ICE2, CIP2A, CKAP2, CHAF1A, AGBL3, RRM2, MBD4, TSPAN2, ADAM9, GPRIN3, GLI1, GRAMD1C, RAD51AP1, FSBP, PFAS, GRAMD2A, SLCO3A1, MCF2L, ADAM33, SMARCAD1, SENP7, ALKBH1, RALGAPA1, KIF2A, WDR38, OGA, ATF3, ACER3, COBLL1, MFSD2B, UBASH3B, KMT2D, KIF20A, DUSP6, HNRNPH2, PLCXD2, TEC, FER, TET2, LRRC39, FOXM1, CCL25, CLN3, LCA5L, MDN1, NCAPD3, SOAT2, POLR3G, PLCD4, FGFR1OP2, ZC3H12C, AKAP6, PKN2, NUDCD1, MTERF2, ARGLU1, CEP63, NXF1, ATP11C, ECPAS, RAD51C, GRPR, SDCCAG8, ESCO2, SLC12A2, NCOA7, PDE1A, KHDC4, RTKN2, CHM, AOX1, EMC2, STK38L, GDPD3, GLMN, YTHDC2, NFIB, CNTRL, AHCTF1, ADAMTS12, ZC3H7A, RBM27, MIER1, IFT81, PLEKHN1, LRP6, TAOK3, KIF20B, SF3B1, MTREX, MSH5, ADAM22, HMGA2, CFAP36, BRCA1, ZNF750, HEATR3, CDC42BPA, GGPS1, TEX9, TNFRSF12A, SNAPC1, TIGD2, CUL3, DIS3, CCND2, CDC45, SLC35E2B, NPY4R, CWC22, PKHD1L1, SERPINB2, FAM193B, ATAD5, OVGP1, KAT6B, NUDT12, PGBD1, PAPPA2, DDR2, MYBL1, LRRC58, ARHGAP26, CLOCK, ODF2L, WWP1, RESF1, CKAP2L, CNOT6L, DDI2, NSRP1, RAB27B, QSER1, SLMAP, HYLS1, NIPBL, PLK3, PHLDA1, USO1, SNED1, PREX2, ZFC3H1, CRNKL1, USF3, THBS1, STARD9, DZIP3, DENND1B, SMC4, TM6SF2, BRAF, HAUS1, UACA, STRN, MYO9A, LAMA3, SSB, TNFSF18, HMGCS1, AKAP13, OSBPL8, SPICE1, NAA15, OGT, LRRCC1, POU2F1, ENPP2, WDHD1, ZC3H11A, ZBTB20, AOC2, KLHL33, AQP3, RBM25, INHA, CLMP, GAN, CHML, HVCN1, APC, FGD6, ERICH1, THSD1, CCDC191, DSCC1, MTF2, PPP1R12A, LGR6, NOC3L, STXBP5, IGSF6, AKAP12, DEGS2, MROH6, GMNN, MKRN3, CAST, NOP14, NOVA2, NAB1, ANGPT1, CAMSAP2, RSRP1, FILIP1L, HNRNPM, RBIS, ERCC6L2, ABI3BP, PPM1E, PDE1C, MAP3K13, ARID3C, RASA1, NPR3, DOCK5, CCSAP, CXCL10, GPR137C, SLTM, ARHGAP33, SUZ12, MTBP, KIF22, ID2, UBN2, NOCT, MARS2, HMGB1, PBK, UNC13C, BRCC3, PHF21B, DNM1L, TBX15, SETD5, PAPOLB, FER1L6, RBM39, PRG4, RUFY3, EPB41L3, KMT5B, TAF15, HAVCR2, SLA2, UIMC1, CCDC141, CNOT7, KNTC1, FGF7, GPR135, CEACAM1, HPX, CSTF2, GPATCH8, ARHGAP11A, ERICH3, ATM, PCMTD1, TTK, P3H2, GTSE1, RWDD3, PNPT1, CD53, CCDC18, CDH23, PRKAB2, SANBR, CDK5RAP2, TROAP, RTF1, DDX55, SOS1, DNASE1L2, IFT80, TRNT1, NET1, PHC3, RSL1D1, FNBP4, LRRFIP1, BAZ1B, RSAD2, HMGN5, FANCA, RABEP1, GPR162, NUF2, RRM2B, IDI1, OSGIN2, CACNA2D1, CELF3, ANKRD17, NLK, CUL4B, ZMYM6, ADAMTS6, ATP2B1, TMEM106B, IPO7, AHR, CDK6, PIKFYVE, TBC1D31, PCM1, GREM2, TANC2, NRP1, LNPEP, TTF1, ARHGAP4, ANKRD10, CACYBP, LRRC70, VEGFA, NOP58, ANKRD1, LCT, APOBEC1, ZCCHC7, FAN1, MAN1A2, ABCA1, KIF18A, NBN, ZBTB1, CCN1, SESTD1, SH3RF3, RAB11FIP1, KIF18B, SLC26A2, EP300, ERO1A, CLIP4, NHS, LIN9, NR2F2, ARHGEF12, NDC80, TPR, CHD1, ARHGAP20, EPRS1, TAF1D, RNASEH2B, XKR6, LIG1, MAGI3, CEP162, DONSON, EIF2S2, DENND4C, NAMPT, REL, KIF24, FGF2, SAG, RSBN1L, POLR1F, CHKA, CETN3, LRCH2, TPP2, UCHL5, PRR33, SYCE2, NPC1L1, NDUFAF4, MIS12, GOLGB1, ESCO1, ARID4A, ARHGAP12, GASK1B, MSS51, CHD9, PRR11, CSDE1, USP45, CCNE2, KIN, DNMT1, PPP1R42, REV3L, CIT, DHX36, CENPU, IL6, ATP11B, ZRANB2, PRDM10, HSPD1, TANK, FUS, LARP1, PRRX1, SEC62, POU2F2, SDAD1, E2F7, PEG10, PDZD8, RBMX, STYK1, BBS4, GNPTAB, SPAG1, CRYBG3, UTP20, PHF10, TGS1, SKA3, LRRC8B, TUT7, LNPK, MIER3, BUB1B, LGALS4, SNX13, HOXC13, STXBP3, PABPN1, TAX1BP1, EHBP1, MUC2, FAM228B, SRRM2, PDE2A, RAD54L, TGFBR3L, PCNT, MACF1, HNRNPU, TTYH1, MBTD1, HK2, POLK, MX1, SH3BGRL, RPP38, UPK1A, USP15, FNBP1L, MXD3, RPGR, ERCC6L, TTLL9, TYW5, THRAP3, LPP, CFAP43, TLR1, GNG3, GOLGA4, CCNL2, DCUN1D1, DDX46, ZBTB37, WBP4, TIAL1, SYNCRIP, NPM1, CAVIN2, WDR75, KDM4C, EPHA1, SRSF2, PCF11, CNTF, EID3, HMMR, MBIP, JMJD1C, PIK3CA, SPATA1, LRRK2, VCAN, LUZP1, CPLANE2, E2F2, WSB1, INHBA, ABHD18, NFATC2, HDX, TK1, TJP1, PLCB1, WWC1, SLC3A1, PHF6, VLDLR, CCDC59, ANKRD28, MBNL3, SP3, PPWD1, RSRC1, SMPD3, PLP1, CEP72, DGKE, EPHA2, E2F8, KNL1, NSD2, GPATCH1, CCNL1, LMTK3, DRP2, AFG2B, MAFF, PTPRJ, PURB, TIA1, ADGRG2, ADH7, GGT6, RASGRP3, CEP85L, PWWP2A, INO80, TNFRSF18, RACGAP1, PARP2, CD247, MTM1, SLC43A1, ZKSCAN7, PTPN22, RAD51, FAIM2, RNASEL, APOL6, AMMECR1, TXNDC2, PPP4R3A, YES1, ICE1, ADAMTS9, IL1A, CPLANE1, CCDC169, CCND1, MARK1, LRRC71, CFAP100, NUSAP1, ST6GALNAC2, ZBED6, BLZF1, UTP14C, SLF2, MAMLD1, TMA16, PDE5A, MIB1, MTIF2, JAG1, PAPOLA, TECPR2, SCAPER, TOP2A, DNTTIP2, PUS3, CENPH, RBM41, ZBTB16, TCP11X2, CCAR1, PAX8, CEP70, SLCO4A1, KCNK4, RSRC2, DOCK11, RC3H2, KIF21A, SLC16A6, EMC1, PGM2L1, TIMM9, PIK3C2A, HNRNPA3, ALCAM, GTF2A1, DMTF1, SRSF1, CFP, CEP192, EPC2, STAB1, PTPRE, CIART, IL15RA, TRO, FBXO5, USP9X, BMAL2, KIF5A, KCNN3, FLVCR1, ZBTB6, SP4, ZC3H6, TPX2, MTFR2, THPO, LIX1, SEC24A, MCAM, CDK11B, MYCBP2, GPD1, SLC35G2, ZNHIT6, VAMP1, CNOT4, LCAT, RAB11FIP2, GJA1, KIZ, PHEX, GSK3B, PROB1, HIRIP3, HELLS, TRIM33, WRN, DSEL, MPHOSPH10, MYO5B, RLIM, CCDC116, CCDC47, CREB1, KIF23, NRBP2, TOPORS, MDM2, UTRN, N4BP2, RMI1, U2SURP, BCL2L15, MT-ND6, GEN1, DUSP8, HECTD1, FYTTD1, CDC14B, SMC1A, MAD2L1, THAP6, TRIM23, NEMP2, ACKR5, TRMT10A, SUV39H2, NES, RBM20, DCLRE1C, JAK3, PALS1, CC2D2A, RNF141, UPF2, AVIL, TRIM2, CHORDC1, USP53, PKD2, BTBD8, DNAH17, STAC3, SMAD7, THAP2, ADAM32, ABCB7, JARID2, IQANK1, CSPG5, BTAF1, IWS1, LIF, TLK1, HIVEP3, TLK2, C4A, TTC39B, AQP5, NEIL3, MOSMO, DHRS9, SLC12A5, SAP25, FAM161B, ZBTB26, BCL6, LTBP1, GIN1, RRBP1, ELAVL2, ZBTB18, EPS8, MARF1, ITSN2, CDC7, TDP2, SLC25A36, RLF, DUSP4, CXXC4, CD38, LRRC14B, LCOR, PPP4R3B, TRAPPC14, NKRF, TTC3, CCDC34, TRPV3, NPAS4, DLGAP5, CFAP161, CEP250, MTRF1L, NIN, IFT57, USP24, CACNB4, TASOR2, LRRC4C, EBNA1BP2, SELENOT, TTC14, SETBP1, CREBZF, TRIP13, PALM3, MT-ND5, RBM34, OTUD4, KRAS, ZNRF3, PRSS22, DENND6B, PUS7, GRHL2, PRIM1, DHFR, RNF223, ETV1, FRMD4A, MTUS1, BAZ1A, CHD6, ASF1B, RGS4, SARNP, SLC25A27, CXCL17, SPOPL, NR4A1, UBA6, CAV2, CCDC88A, NEMF, PRRC2C, HERC6, DNAJC13, RNF32, EZH2, BST1, DIXDC1, ORC2, CD46, SPRED3, ELOA, PAPPA, SERPINB8, MGA, GGNBP2, TMEM245, CPAP, UGT1A1, FGF17, TAB3, LRIF1, KAT6A, MCM4, RABGGTB, ACTR2, SMC2, ZSCAN26, CD2AP, KIF11, IL18RAP, FANCI, DDX21, CYP2S1, CEP295, MAP4K2, PEG3, SLC25A37, PIM2, RAI14, RPE, SFXN5, DIAPH2, FLRT3, BCAT1, POLE2, ABHD17B, NCOR1, HOXA6, S100A7A, SYTL2, SLFN5, HRH2, SCLT1, CLCN6, NTRK3, CTDSPL2, PHF3, RBBP8, RBBP6, WASHC4, VCPIP1, RAC3, YOD1, MNS1, RAPGEF6, ATXN2, TAF4B, RANBP3L, KBTBD8, RBM26, CASP1, PON3, GATC, CAPNS2, TICRR, HSPA4L, CCL28, VPS13A, CAPRIN2, SENP8, BBIP1, JRKL, GSAP, CDC5L, ARK2C, BARD1, PARP8, PKMYT1, FGFR4, TUG1, FAT1, RAD54B, SLC4A7, TNFRSF13C, TCEA1, LDHAL6B, SAPCD2, SRSF7, ITGB3BP, METTL14, USP1, ZNF106, CMYA5, STC2, CPEB4, HOOK3, CCNC, GFRA2, CEP170, SH2D5, SLC15A3, TBL1XR1, SAFB2, CWF19L2, PRUNE2, HSP90B1, IGIP, GRIPAP1, ZUP1, DMXL2, PDS5B, SP100, SYNJ1, BRCA2, CDC50A, CFAP53, PAN3, RFX3, ZCCHC18, STRN3, GPR137B, RBMS3, ID3, GXYLT1, AHNAK, DNHD1, GKAP1, FBXW7, ABCA5, SPAG9, NRIP1, ZRSR2, GINS3, FNDC3A, CLK1, CCDC170, TERF1, CMC4, CYFIP2, TDRD6, TNFSF13B, COL28A1, RPS6KA3, PHLDB2, CAPS2, MBNL2, GPR68, FBXO30, RC3H1, FLRT2, ARFGEF1, RBM5, LIMS1, MAP3K20, SLF1, MX2, PRPF40A, NPPB, TOM1L1, VWA1, CARF, FXR1, RALGAPA2, RAPGEF5, ENO2, PRKDC, DRC8, FANCD2, MRNIP, UBXN2A, RPAP3, CD80, ZFP57, SLX4IP, RND1, OMD, SCAI, REXO2, PSD3, TSGA10, RP2, MDM4, IKZF5, KMT2E, ANKLE1, SPON1, CLK2, HSF2, LUC7L3, PUM3, BIRC5, GLCCI1, NCAPH, SLC7A1, NUCB2, BRWD3, LRR1, SLC9A5, DYNC2H1, PNPLA8, HOXD3, CHD5, PSMD1, EREG, NOS2, TCF19, ARHGAP29, SHCBP1, TRIT1, KRT19, TIMELESS, USP16, NFIA, PTPN4, PPIL4, SMARCC1, KIF3A, ZNF431, TBR1, NEK2, CDC14A, USP47, GBP4, ZFR, KANSL1L, SLC60A1, ARMCX4, CEP152, IFRD1, SEPTIN11, KTN1, CHIC1, LPIN1, DKC1, SMCHD1, UBE2C, SAXO6, LAT2, GNAL, CEP95, RBM15, LRRIQ3, PRKG2, RNF227, IL18BP, MICU3, STAR, DDX11, CCDC15, AURKB, EPHA4, SYNJ2BP, ADAMTS16, SUCO, GRIA1, PHF14, REST, TAF1, CATSPERD, CCDC174, KLK10, TMEM72, KRT13, EFCAB7, RELL1, RNF6, TTLL3, TEAD1, ZBTB38, PURA, SYAP1, NPHS2, GIGYF2, ZC3H15, DAAM1, TRAF1, HAS2, ITPR1, ATXN7, RIF1, VPS13C, UCN2, NLRP2, DNAJC21, XK, GARIN1B, HAUS3, STYX, LRRFIP2, ALDH8A1, RPS6KB1, NEXN, FLT1, SLCO2A1, PYCARD, SRPK2, EDRF1, NKTR, ADGRF5, IFIT1, ASPM, DDIAS, CDC25C, DDX5, LCORL, SLIT2, GREM1, ERCC6, GLP2R, SPARCL1, REP15, NXF3, CLCN1, TMTC3, PPM1K, IMPG2, AGER, ANKRD49, STX1B, CDC27, NNAT, IL20RB, PTGS2, IFITM5, TCF4, SIRT4, SLC24A5, PTCD3, TOGARAM1, STIL, CEP112, KCTD9, MYO1B, MDC1, KLF12, CLVS1, KCNMA1, ARL14EP, TLR3, METTL25B, IGF1R, HEG1, CTCF, ASAP2, STC1, CHD2, ETAA1, MZT1, TBX6, NOPCHAP1, MED13, LSMEM2, CDK8, PRPF39, SORCS1, OPA1, ZSCAN18, SPRED2, CHD8, TRIM69, TNRC6C, RANBP1, SECISBP2L, SLK, BAZ2B, ZSCAN30, NPFF, SKA2, HNRNPH3, RRP15, DNAJC7, CCL2, FMN1, SOCS4, CXCL1, ANKIB1, HDGFL3, DUSP9, ORM1, VWCE, ATAD2B, ETV4, RABGAP1L, NEK10, HERC1, ITPR2, TRMT13, ARHGAP27, ACSL4, RUNX1T1, FRA10AC1, SFPQ, SREK1, SACS, MARCHF7, OGN, KCNRG, SEPTIN1, ADAMTS5, CYP27B1, STX1A, KBTBD6, FANCB, NLRC3, NAPB, ZNF445, PARG, AQP1, TMEM86B, NEK1, CLK4, UPRT, PALB2, PRR14L, FAM124A, TET1, PAK3, LYST, GPATCH4, HUWE1, SAMD12, TRIM56, MAK16, CHEK1, DDX60, PRPF38B, BRIX1, ADRA2A, MAP1B, KPNA3, CLEC2D, BDNF, FAM135A, QKI, ACSL3, PNN, MEP1A, TDRD3, FAR2, MITD1, HMGB3, MLH3, DDX50, HTRA4, EWSR1, ANKRD44, CHEK2, ABCG4, HOXA3, RASL11A, CPSF6, CASP12, LGALS2, INPP1, SBSN, PYROXD1, SPOCK2, NAV2, PDCD4, ASCC3, KLF9, MAPK12, TRIL, TBC1D8B, MRGBP, CDC37L1, DNAH10, SH3KBP1, NOL7, EML5, CCL11, PTBP2, SBNO1, MYC, DOP1A, MEGF9, IFT54, AKAP11, CDC6, WDR43, PIBF1, GNL3, JAG2, TRPV4, HSPA4, NUFIP2, GNAQ, SPRY4, BCDIN3D, DCAF17, NIBAN1, FBXO11, LY6G5B, SKA1, ARID4B, VPS54, NAE1, RAB39B, YTHDC1, MASTL, ANK2, SLC23A3, TNFRSF4, YME1L1, ODR4, MTCP1, EIF4G3, TRMT11, PLEKHG4, PRRG1, PPID, MTDH, SAMD5, COX20, TRMT10C, GPR63, TMEM236, DCK, CCDC152, EFNB3, MREG, H1-4, CCDC39, UTP11, GMIP, DPY19L4, SOCS2, PROCA1, IKZF2, CDCA3, RNF111, MYO19, CD93, CCP110, ATP10A, ELMO3, COL2A1, POLA1, EFCAB11, EXOC5, PPIP5K2, FRRS1, BAZ2A, ANKRD12, ZGRF1, FOSL1, TMEM116, WNT10B, ROCK2, RTEL1, HTT, SCAF11, LIPG, CREB5, STAMBPL1, RNGTT, RSF1, ZDHHC20, CEP57, TNFRSF9, OPTN, RELT, CLCN3, ZKSCAN3, CASP4, SLC4A4, SIMC1, PBRM1, F8, GLIS3, DMKN, EME1, CUL2, BSCL2, DENR, AEBP2, PPEF2, ABCE1, COL6A5, MAP9, STRBP, SC5D, NOD2, ORM2, SNX32, AGTPBP1, PSMC6, RBL1, KPNA2, MFSD6, CCDC66, FAM199X, CRAMP1, NUP160, SLC27A3, ANK3, MLF1, RNF213, FIGNL1, RAB30, CCDC82, EGR1, ACAP2, ZMYM4, NPAT, STAG2, CSNK1G3, GK, NUCKS1, CERT1, RCCD1, ABRAXAS1, DGKH, GAS2L3, NAALADL1, NIBAN3, SLC35F3, GOLGA5, SLC25A32, ROCK1, DOCK7, DEPDC1B, SEMA6A, RSBN1, KRR1, ULK3, PPP2R3A, CDK12, MYEF2, CATSPER2, ATR, NUCLEOLIN, SCML2, MLLT3, LPL, NOG, IZUMO4, SEPSECS, SMAD9, DTL, MIPOL1, MYO15A, HOMER1, PPM1H, MYH10, CLIP1, NOP56, NR1D2, HTR2A, NBEAL1, BRIP1, PTPN12, KIF2C, CRELD1, CHPT1, GDA, SERPINC1, MAP3K2, CLSPN, TSC22D2, CCDC186, ZNF292, LYSMD3, RANBP6, SLC25A40, UBXN2B, HMGB2, FAM13B, LRRC55, PLAG1, MKI67, CWC27, AUNIP, ZC3H8, PLAUR, HAS1, GTPBP4, PER3, LANCL3, MAPK8IP3, PNRC2, NCKAP5, GIPR, PDE4B, TUFT1, RNF168, KIF5C, PLXNA2, HGF, USP32, KIF21B, LLPH, LAX1, THOC1, FRK, PIDD1, AFTPH, NUP155, SPNS2, ZSWIM6, SMC3, AP1S3, TCF20, MED13L, PWWP3B, EMSY, COL12A1, H2AC11, RNF214, ZKSCAN1, SREK1IP1, PUM2, UNG, SNAPC3, GUF1, FAM76B, MUCL3, SRSF11, PCDHGC5, PTPN2, TLR4, LZTFL1, SPC24, XPO1, LIN28B, USP31, ZMYM5, SLC4A1AP, KRCC1, BLM, RPGRIP1, KLHL28, MID2, LARP7, SWT1, DOK3, KIF14, ID1, YY2, LPAR4, MCM5, SMARCA1, SEC63, ASXL2, NAV3, UBA3, HIPK4, SLU7, SRSF10, RECQL4, TTLL7, INTS6L, SMARCA5, GOLGA1, HASPIN, GPR75, CEP135, EEIG2, GPBP1, KMT2C, ARMC2, SOX11, FMR1, GBP6, UFL1, PPARGC1A, SGO1, PDE8A, H4C12, OLR1, HTATSF1, LPAR6, TRIM43B, DENND2D, PIK3R1, CFAP210, TASOR, JADE1, STXBP4, ELL2, TRIP11, OSTN, ORC1, FKTN, ONECUT2, CRIM1, MOB1B, FPGT, SRPK1, ATP8B4, SLC10A6, AKAP5, TMEM170B, A4GALT, COL8A1, DNAI7, PTBP3, PLEKHH2, SMC6, OCIAD2, AFAP1L1, CCDC14, MAP3K14, KIF5B, MYO16, EXOSC9, CDCA2, CLASRP, SLC16A10, DNAJC1, DST, OIP5, CENPS, ZBTB32, TIPARP, ERGIC2, EFNA5, SPACA6, CEP295NL, MAN2A1, CCL7, MTMR7, DDX10, ANKRD26, EVI5, WNK3, PRRG4, CCSER2, LEO1, TMX3, HPF1, ASAH2, TGFBR1, CEP290, OSMR, CCDC77, SPP1, ATP2B4, EBF1, AFF4, GBP7, USP25, CENPN, CTH, SMG1, DYNLT3, SON, MINDY2, SPATC1L, RBMS1, IFI44, CD44, SPTBN2, CALD1, USP37, RAD9B, HLTF, TAB2, RICTOR, TRIM17, RECQL, SOS2, PPARGC1B, PKD2L2, BCAP29, EPAS1, TPPP3, DICER1, ZZZ3, FCHO2, RGS11, G2E3, EEA1, KHNYN, NEMP1, HBEGF, USP8, CENPE, FANCM, RBMX2, RDX, TERT, EGR2, CCDC142, FYB1, SEPTIN7, PCDHGA11, ABI2, CREBBP, CDKL5, CAAP1, RAD18, FNIP1, KRT83, DNAJC2, BRD3, PLA2G4C, DQX1, CPEB2, WNK1, WDR76, NBEA, HSPH1, TGFB2, GDF15, MASP2, FNDC1, MOSPD2, ADAM8, GCNT4, BFAR, MBNL1, ZFX, EML4, UBE2T, CHAC2, NOL8, KLF7, EIF2AK2, ANK1, GABBR1, RPGRIP1L, GPR17, STEAP2, GPR50, ATAD2, RADX, OXR1, CCDC171, ABCA4, ABCC5, ZWILCH, HIPK2, BOD1L1, ALDH1L2, KRIT1, ETNK1, RGS5, CENATAC, FOS, GRAP, L1CAM, RFX7, LARP1B, CP, SYNE4, UBE3A, ANKRD52, KLHDC8B, RAD50, SCOC, MPP7, NECAB3, UGGT2, PYGM, PDE6B, LSM12, LYRM7, GPR39, TSHZ1, FHL1, TUT4, GCC2, PMS1, RHBDL1, MPHOSPH9, CSGALNACT1, MYRFL, PCLAF, TOMT, APPL1, FERMT3, FUBP1, SLC35D1, PICALM, CKLF, BRD8, NSL1, NOSTRIN, CARMIL2, CDK2, TRAPPC8, PIF1, PNISR, VEPH1, GPATCH11, CUL5, AMT, NFKBIZ, TAGAP, LRP8, XIAP, GJB5, TEX30, GABPA, ASH1L, HNRNPH1, TMEM161B, LMO7, GOLGA3, ARHGEF39, ATXN1, MAPK8, AKAP8L, HAT1, SKIC3, MED1, STX16, AHI1, ZMYM2, HNRNPA2B1, MYO5A, TSHZ3, PLCB4, ERCC5, ALMS1, RNF20, YLPM1, OSGEPL1, CSF2, CCDC25, PASK, FAM227A, EFCAB3, AXDND1, INO80D, SMIM10L1, SORBS2, XRN1, MMS22L, STK3, TBX3, RIOK1, LIN54, NOLC1, SBF2, CDCA5, PDSS1, EXO1, AP5M1, STEEP1, LY6S, MAP2, TUBE1, CENPC, AURKA, CSPP1, RBM33, NCAPG, MAP3K1, NFAT5, GINS1, ZFP69, WAPL, CARNMT1, THOC2, FAR1, CCDC81, PARM1, UBXN4, ORC4, DBF4, SLC1A3, CBX5, FAM169A, LARP4B, SHANK2, SPC25, CGAS, DACH2, APLN, POLQ, RANBP2, TRIM43, EGFL8, RASA2, TACC3, FES, WNT2B, MANEA, STX17, CENPF, KLF4, RNF207, IREB2, ARL13B, SNRNP48, TRPM6, MAGT1, CDKL2, PTX3, ZBTB41, RCC1, LCTL, NRXN2, PALS2, HOXD4, ALDH1A3, BRWD1, ANKRD16, CCNF, TRIM44, SHISA8, UBE2V2, SYNM, ACVR2A, CNOT6, BDP1, SLC43A3, EGF, TENT5A, KLF6

Column: PTR-40-6154-s001.xlsx-Sheet1-Unnamed_189
Genes (1617): NEMP1, NCAPG, ZMYM5, IFIT1, HOMER1, CCDC66, H3C10, F5, MELK, LMNB1, PDE6B, CAMK1D, USP18, LRP2BP, FOS, MCM8, TUBB3, PCDHGC4, PLK4, F8, RALGAPA1, CENPW, FNDC7, CFAP97, EPRS1, SNAPC3, CD34, PLK1, TTLL3, CLMP, NSD2, SPAG1, ANLN, KLHL23, MSMO1, MCM4, NAPB, ODAD1, ACRBP, APC, RGS5, IGSF9, C2CD5, KIF15, FNBP4, SCLT1, ALDH1A3, MRPL42, PLXNA4, KIF14, CALML4, FMOD, SC5D, TMTC3, TAX1BP1, AURKB, CHM, LIG4, SELENOH, SRSF5, KNSTRN, SCAPER, ALMS1, CDC42BPA, CHAF1A, SMC4, RBM26, TCF19, KIRREL3, PROB1, ELOVL6, MIS18A, MCM7, UBASH3B, E2F8, SAMD5, BIRC5, ERBIN, IL18BP, E2F2, DFFB, SHCBP1, MX1, SLC17A9, NSDHL, PDE8A, ADAMTS16, PASK, PIDD1, GPRIN3, UPF3B, COPS2, RAD54L, FAM227A, PRC1, GABRE, TYMS, SLF1, H3C13, IGIP, MTX3, ASF1B, TROAP, SPRED3, LPAR4, REXO2, MAPK11, PER3, CENPK, CHD5, CREB5, GLI1, KLF8, PIK3C2A, CCDC18, POU2F2, CCNA2, PHLDB2, DYRK4, MIS18BP1, UBE2V2, EFCAB8, DDX39A, DNAH17, CHAC1, FGF2, NR4A1, ECM2, TMEM161B, PRSS53, SH3RF2, ZRANB2, LYAR, SMC1A, TMEM191C, PIPOX, ADAM33, SUZ12, GSAP, NEK2, CENPU, KMT2E, PRPF39, NRM, APLN, MAT2A, ACSL3, MAMDC4, CDCA3, GSTT2, NPY4R, GIPR, ARHGAP33, CPEB2, KRTCAP3, TNFRSF18, HNRNPA3, ACACA, SMC2, STYX, H3C2, DPF1, VEGFA, CSPP1, GOLGB1, CDC6, GREM1, CDC20, CCN2, CC2D2A, LSMEM2, YPEL4, GNL2, NCAPD2, MCAM, NRGN, ZBTB37, CIT, TCEA2, SETD2, HIVEP3, TCF4, TRIM39, ADAM19, EFNB3, ITSN2, PTPN22, ANK1, CCDC74A, RBM39, KMT5A, ANKRD26, RGS11, KIF5A, FANCM, CYB5R1, MAN2A1, ETV1, GRPR, NUP210L, WDHD1, SYNGR4, GABBR1, HNRNPH3, HYCC2, EMC2, PMVK, TBC1D32, TSSK4, CDC73, ATP11B, TUBA1B, ARHGEF39, NOD2, RBP2, ENOX1, CEP83, HLTF, PKMYT1, PDCD4, TTYH1, LCORL, ARHGAP5, UBA6, SUSD2, RBMX, EXO1, RNF6, RUBCNL, KIF18B, DHX36, CEP170, SERPINB8, LCA5L, BRCA2, TIAL1, CDC25C, MYEF2, E2F7, HNRNPA2B1, IQANK1, OLR1, GLIS2, BAZ2B, SLCO2A1, SLC27A3, CEP350, MAGT1, TMEM236, NDE1, BCAT1, TRPS1, SLC7A5, FNDC1, KDM7A, SUV39H2, DDX21, PNN, PCDHGB1, RHBDL1, COL28A1, DEPDC1, YME1L1, AMN1, MCUB, XPNPEP2, CCNB2, MYBL2, RNF213, ZBTB20, PLEKHA4, FKBP3, RACGAP1, ARHGAP4, NOG, CTH, PNMA1, TUBB6, CHRD, RCCD1, ZGRF1, PCDH18, HAUS1, SRSF10, CDCA2, ZNF292, PHF10, VLDLR, SLC12A5, LMO7, GTSE1, SORBS2, NOL7, FXYD3, TAF1A, PYGO1, RORA, BCDIN3D, STC2, ARL5C, CHMP4C, ZSCAN26, PPIP5K2, NLRP2, KNL1, RBM41, RPS6KB1, SEC61A2, ITIH2, PALB2, TNFSF18, GRIA1, RSBN1L, EXOC5, UCHL5, TLE2, PWWP3B, ANKRD13D, MUCL3, PLOD2, PCLAF, FYB1, PDS5B, RBM4, NUF2, FANCI, MOGAT2, PRUNE2, CENPM, PMF1, TASOR, PLP1, INSIG1, LRRC71, TIMELESS, LRRC55, PTGER1, NFAT5, COL2A1, OSR1, LRCH2, KIF21B, CCDC122, ETV5, TIPE1, ODR4, SERPING1, ULK3, MIIP, AACS, PEG3, LRRC17, FAM133B, TBC1D31, TOPBP1, H2BC4, CHADL, ZFC3H1, CENPT, HERC6, U2SURP, GPER1, KMT5C, CCDC88C, FAM228B, CCAR1, CCP110, GALE, IGSF6, MATR3, NSD1, AHR, LACC1, CDC7, SELENOT, SLTM, UNC13A, ICE2, LAMB3, RIF1, PARM1, DTL, FST, PTPN4, SHISA8, TPPP3, NR2F2, DSCC1, CCNB1, ID2, SLIT2, NXF1, PGGT1B, ACSL4, NIBAN3, PCYT2, CFAP100, ANKRD49, PLEKHA6, TSPAN18, DHRS9, RNPC3, BBIP1, PDSS1, GCC2, OAS2, RUFY3, PSIP1, PKD2, G2E3, MEGF10, BLM, ADAMTS9, FIGNL1, CFAP210, P2RX3, LCA5, SHPRH, EGR1, SLFN5, EGF, AXDND1, GINS2, LRP8, PSAT1, RPGR, VAMP2, HNRNPH1, LENG8, TUT4, BAIAP2L1, GLT8D2, ATP6V1G2, WDR72, MTFR2, SLC25A37, ROCK2, AGER, ADGRD1, RAB39B, SPATA1, SYNE4, CCDC34, MPHOSPH8, UTP14C, JAK3, TINCR, YOD1, FAR2, SOX11, MFSD2B, BBOF1, ST6GALNAC2, BDP1, CD2AP, SHMT2, FUS, PNISR, ACBD5, TTC3, SMARCAD1, PAN3, DDX60, NEMP2, RAB36, MAP9, FCHO2, ADHFE1, PRP4K, ERCC6L2, DRP2, PRR11, TAF1, SBK2, COBL, PTTG1, DDIT3, DUSP23, KIF2C, CCL25, NKTR, SNX13, PCDHGC5, HTR2A, RSRP1, TM6SF2, CCDC82, INCENP, HMGCR, TUBB2B, SLC9A5, NUCLEOLIN, MYSM1, ANKRD12, ID1, FUBP1, FBXL2, CELF3, CNGB1, OSTN, ALDH18A1, DDX5, ERCC6L, RBIS, MTCP1, BMAL2, NBEAL1, H2AC11, ATRX, REV3L, RBBP8, RBM25, MANEA, ITIH5, GEN1, TBC1D8B, CEP162, CSPG4, EGR3, OGT, TET2, INHBA, SPATA24, WNK3, MXD3, IARS1, ZKSCAN3, ZKSCAN2, RBM4B, TNFRSF4, FAM199X, IQGAP3, KLF12, HECTD2, PAPOLB, PHGDH, PRR22, UPRT, PDZD7, CATSPERD, CDK12, TAF9B, DCN, SASS6, CENPP, PPP1R12A, DENND11, IDI1, ZC3H15, SCFD1, ADAMTS10, TRPM7, TOP1, STXBP2, PABPN1, IKZF2, SANBR, ZNF445, TPX2, ITGB3BP, FAM76B, IPO7, TNFRSF13C, KIF23, ELMO3, INTS6, TRO, CCDC14, COL5A3, AOC2, MIA3, SYT12, SRSF7, RUNX1T1, DOK3, AARS1, SNED1, HSP90B1, ZCCHC7, CEP72, BRD8, LRR1, MCF2L, RBM6, CCND1, CFAP36, SCUBE3, NOVA2, CACNB4, POLQ, FAM107A, SMC3, OSCAR, SPOPL, KCNRG, CYP27B1, TRPM6, CDKN3, TARS1, FBXW10, TXLNG, EFCAB3, TNFSF13B, HECW2, LIG1, MTM1, CWF19L2, JMJD1C, RRM2, NEB, HPF1, TRIM69, PMS1, ATP1B1, LSS, FXYD5, SLC1A7, CD38, FAM161B, EEA1, CP, SEC14L5, TEKT2, SLC12A2, CCNC, RNASEH2B, LUC7L3, DCK, LAT2, ADGRG6, RECQL, TTK, RBM20, HOOK3, HIRIP3, ZHX1, H2BC8, CCSAP, GGT7, EPHA4, ADCY1, SFRP2, P4HA3, CD44, NIN, HOXD3, RAB30, ALPK1, EGR2, GREM2, SGO1, PSD3, CCNL2, FOXM1, SREK1, PPEF2, DKC1, SP100, ADRA1D, TAFA5, RIN1, GLCCI1, MVK, IFRD1, PREX2, RANBP3L, KLF4, CEP295, SENP6, STAG2, TEAD1, ALG6, PPP4R3B, DLGAP5, PTAR1, NAV3, GPBP1, MTHFD2, SRSF11, H2BC6, LFNG, TEX9, RAB27A, BCLAF3, PSPH, HROB, ESPL1, ARID4B, LIPG, ADGRE5, CDO1, RTKN2, NTRK3, JAG1, CENPQ, KRT19, TSGA10, PCMTD1, BBX, POLA1, SYCP1, RAD54B, MAP2, CYRIB, ADAMTS5, AGBL3, FOSL1, SLC25A27, MAP3K15, TRIP11, TAF1D, CENPH, ERG28, DNAJC21, OIP5, CCL20, ADAMTSL4, TRIP13, AKAP5, SSB, CMC4, ZAN, ARHGEF15, ATF3, TNMD, CENPF, CKAP2, EIF2S2, BCL11B, METTL14, HTATSF1, HMGB2, TGFBR3L, SRSF1, BCL2, KLF6, ETV4, ZFHX3, GOLIM4, NOCT, PARP2, TMF1, FAM169A, MX2, PBRM1, UVSSA, NCAPD3, LLPH, RABGGTB, CAPRIN2, ASCC3, NIPBL, CSF2, HOXA6, RASGRP3, CLK4, CENPA, SKA2, C4A, KRT15, GATA3, HNRNPU, RAC3, NDC80, BRCC3, ITGA2, FSBP, TACC3, PLA2G4C, EID3, FAM135A, CNGA2, ZFP37, ARMCX4, ARHGAP26, GGT5, KIF11, SPON1, KCNAB3, NCAPG2, LIN28B, TOP2B, HMGN2, ISM1, LUC7L2, CEP95, MTMR7, BSCL2, RP2, KIF20B, SPDL1, ANXA9, NEK8, CEP250, PRSS22, VCAN, WNT10B, NRBP2, EIF3A, H3C7, SPP1, FILIP1L, H2BC12, ODC1, ZWILCH, ETAA1, ATP2B1, TTC14, PARPBP, TRAPPC14, SAXO4, CLK2, CZIB, C4B, BDNF, SV2A, HAUS3, MSH5, MVD, MARK1, OGN, APPL1, GREB1, KCNMA1, ARID4A, ZBTB18, BARD1, TUBA1A, ANXA8, NUSAP1, GPT2, BUB1B, ARMC2, EZH2, LZTFL1, RAD51, SFPQ, COL9A3, KLHDC8B, DLX1, SUCO, IFT74, CCDC88A, DDX10, TK1, ASPN, ZBED6, RASA1, TSPYL4, LMTK3, CASP8AP2, SEC31B, NCALD, MCM10, VPS13A, CIP2A, CUL3, FLT3LG, ESF1, GDA, CYP46A1, H3C4, EFCAB11, ANKRD37, TEK, RAD50, SEMA3G, TMEM25, SEC62, CEP135, CEP128, CCDC17, USHBP1, SERPINB2, FAM193B, CLCF1, CLOCK, DHCR7, TRIB3, KRT5, SPAG5, RESF1, PPP2R3A, ATR, MTHFD1L, HJURP, SPACA6, ZDHHC21, DCLRE1C, GXYLT1, HYLS1, ESR2, HOXC13, PPARGC1A, SELENOW, CENPC, DNTTIP2, GOLGA4, FANCB, HSP90AA1, CEP57, SAPCD2, GPR85, CDCA5, TRAIP, POLE, H1-3, CYP51A1, BCLAF1, FMR1, ALKBH8, CEBPZ, CCDC39, CCNE2, CCNF, NIBAN1, CCDC73, NXF3, BOD1L1, EDNRA, SYNCRIP, CENPI, ECSCR, GPR135, ZC3H8, TAS1R2, ETNK1, ID3, OFD1, CHEK1, AURKA, IMPACT, DHCR24, NPM2, KLK10, HIGD1A, SLC7A3, CPT1B, NEIL3, SACK1D, RAB11FIP2, RECQL4, RASA2, ZUP1, PLA2G3, ZC3H7A, LYRM9, METTL17, SPC24, PANK1, HMGCS1, LARP4, CDKL2, PITPNM3, ATP11C, DNAI4, DONSON, HOXD4, MCM5, PCF11, MASTL, KIF5B, HOXA3, MYCBP, PYCR1, ITGA1, EBF1, MYO1A, DBT, CHD1, MICU3, PROKR1, STX16, CCNL1, S100A7A, WAPL, CLMN, CBLN3, PKNOX2, KANTR, MRNIP, CLCN1, CSGALNACT1, PALM3, PRKG2, GBP7, EML5, ENO2, HK2, ABCA4, SLC16A6, ZNF431, ODF2L, AUNIP, GBP6, WNT2B, XRCC3, FDFT1, MNS1, ANK2, PLEKHN1, GJB5, HAUS5, SLC7A11, GPR160, SLC24A5, PHIP, UPF2, PAX8, SWT1, ANKRD16, TANK, DIAPH2, ARL14EP, ANKRD35, RSF1, STBD1, SCAI, SAP25, H3C6, CNTLN, RPGRIP1L, SLC1A5, GARIN1B, EGFL8, BTBD8, MGA, PI16, ADAMTS6, RWDD3, DACH2, ESCO1, TMED5, KCNN3, PCDHGA8, LRRCC1, DMKN, SCAF11, CEP290, PKP1, POLE2, ALKBH1, WDR38, TBX6, SYCE2, ACTA1, HTRA4, CWC22, CETN3, IL1RN, KLF7, STMN1, FZD4, LY6G5B, SLC25A35, ESCO2, MARCHF7, SRRM2, WFDC12, SLC35G2, ZEB2, RSRC2, FANCL, TBX15, TNNI3, ZFAND4, PYROXD1, TMEM86B, DMXL1, SPARCL1, LMBRD2, MOSPD2, PRRX1, NPC1L1, CIART, DUSP6, PDZD9, CNTRL, TAOK1, COL27A1, CD46, GRAMD1C, MRPL33, KLK14, TAF15, GARIN1A, PDE1A, ARGLU1, TNNI1, CLU, STC1, UGGT2, CPAP, UNG, CFP, UNC13D, NEMF, DDX46, AQP1, TICRR, PPRC1, GLMN, ORC4, SCOC, VEPH1, PLAU, CYP2S1, SMC6, SPC25, PIBF1, IGF1, GRAMD2A, PPOX, CLDN19, CEP112, FLRT2, YTHDC2, CENPS, RAPH1, CEP55, MYO9A, PCOLCE2, EOGT, MCM3, PAPPA, DRC8, NNAT, TOP2A, CENPE, ADAMTS1, TRPM3, ABRAXAS1, DYNC2H1, SFXN2, KATNAL2, RNF144B, CATSPER2, MLF1, NECAB3, PRPF38B, TNFAIP6, NDUFAF4, XKR5, PRND, MUC2, RMI1, PTN, PPP4R3A, SOX9, DNAJC2, SFI1, ADAMTS12, CCDC62, HAUS6, KPNA2, ASH1L, ATF4, DGKH, PPP1R1B, GGNBP2, XPO1, CDHR1, NAALADL1, PALS1, L1CAM, SKA1, H3C14, PAXBP1, TMEM184A, SOAT2, DST, CCDC141, PLA2G4B, MBNL2, OCIAD2, ABCG4, THOC1, OSBPL8, SLC25A36, TUBA1C, STIL, CEP70, CLSPN, CDK1, ROCK1, NPAS4, DENND6B, SHISA4, STK3, CXCL10, BTBD18, MAP4K2, IFT81, KRAS, DGKE, SPATC1L, BRCA1, GNG3, PPL, NOP58, CEP192, GPR156, CERS4, TTLL9, EDN1, PSD4, GPR162, ARHGAP19, UBE2C, NPPB, RFX3, RBBP6, SULT1A1, PBK, CCDC148, RAD51AP1, SNAI2, GDPD3, KCTD9, SPDYA, FRA10AC1, DPM1, STK39, FAR1, STARD4, DDR2, NOPCHAP1, MPHOSPH10, ZNF414, SNRNP48, HDX, DNA2, DEPDC1B, RBL1, HGF, ZFHX4, DHFR, LGALS4, MMAB, TUBE1, PURA, HNRNPM, GBP4, COX20, TRAF3IP3, OVGP1, TPR, ABI3BP, MND1, MGAM, MYO15A, ARHGAP20, ACOT2, KLHL28, APOBEC1, ANKLE1, SETX, GAS2L3, EME1, H2BC9, MBD4, PPP3CA, DNAAF3, RNFT2, RFC1, GNL3, FAM241A, CCDC174, MYBL1, EIF5B, CHIC1, KTN1, SPRY4, NPFF, PKHD1L1, TLCD3B, NFIB, CHN2, TNFSF13, ME3, STAC3, HMMR, CLASRP, HAS1, SLC1A3, DDIAS, FANCD2, ATP2A3, TM7SF2, CCDC116, NFIA, PLCB4, TRPV2, HSD17B7, SLC25A40, FDPS, TMEM240, SH3KBP1, BRAF, WWP1, HMGB3, GMNN, FAM111A, PPP1R3B, CLCN6, CDC27, CELF5, ADAMTS14, UBE3A, AP1S3, MSS51, UCN2, RBM27, RYR1, CCDC186, ABCC12, MID1, CALCRL, SMARCA5, RAB27B, SPOCK2, RMI2, AGTPBP1, PPID, NSRP1, PLK2, ALDOC, CHTF18, LARP7, CLN3, FNBP1L, ARHGAP11A, ARHGAP27, NCAPH, COL6A5, PPP1R42, BORA, TASOR2, INTS6L, PRRC2C, KRIT1, GUF1, GPC3, NUFIP2, ZNF750, RBM12, PI15, CCDC15, NEK1, DNHD1, LIME1, KIFC1, SH2D5, PIF1, PRR18, GNAQ, TIMP3, SMCHD1, SLC18A2, EMSY, RANBP2, NPR3, ATAD5, PRIM1, RB1CC1, CEACAM1, SNX32, STX1B, EIF2AK2, JRKL, CDC45, CHST2, HMGN5, SYN3, DIS3, ZMAT1, SKA3, PNPT1, PHF20L1, CEP152, CCDC112, ASPM, DNASE1L2, TMEM154, WDR90, ABHD18, MIA2, TYW5, POLK, DEK, ANGPTL6, PDE1C, NES, STARD6, CPLANE2, FAM13B, UBN2, NPNT, CCDC191, CCDC77, ZBTB41, SLC26A8, THPO, HASPIN, IFI44, POLR3G, FMN1, RAET1E, PDE5A, KRT13, PAQR3, DQX1, DMTF1, GAR1, BRWD3, AKAP9, NEXN, ARHGAP18, PGBD1, TLR1, NSL1, PYROXD2, DUSP8, ECT2, DIAPH3, FAM135B, CHST3, BRIP1, FCRLB, TRIM43B, TRIM68, UNC13C, TUBB4B, CHD9, IZUMO4, UHRF1, PLA1A, SAG, APOL6, SPRY1, RFC5, HELLS, CDCA8, NHS, SH3TC2, RANBP1, TRDMT1, NAV2, MAD2L1, SAMD9L, GBP3, IL6, ASNS, LRP2, MASP2, SPIB, RND1, SH3BGRL, FBXO5, COL20A1, PHEX, NAA15, CDSN, ATP1B2, SPX, COX6A2, TRMT13, RO60, GINS1, NOP56, GJA1, TERF1, PHF19, PAPPA2, KIF18A, FGF7, CACNA2D1, LRRC32, FBXO48, CACYBP, PLCB1, NCAM1, CARMIL2, MKI67, EFNA5, EEF1AKMT3, SRSF2, FGFR3, UBE2T, DGKI, SMARCA1, MAP2K6, RSAD2, BRWD1, CAPS2, FANCA, MAGEF1, SUGP2, CDK8, H4C12, HEMK2, PLXNA3, CDC25B, LCAT, CKLF, MTBP, DNMT1, NOL8, RBMS3, FHL1, YES1, YY2, MYO19, OXR1, GPX1, NASP, ZFP57, MAP1B, VPS37A, TMEM184C, CENPN, RAD18, PPIL4, GPR173, USP1, SGCD, FAM229B, FER, CYP11B1, MMS22L, CLEC2D, TRA2A, COMP, PRPF40A, KIF4A, TENM4, DBF4, PER2, DZIP3, ATAD2, SMC5, ZFP62, ALDH1L2, AMT, GDAP1L1, TAGLN, RTEL1, ERO1A, USP34, SCAMP5, SACS, CHML, LRRC8B, AKAP11, CKAP5, BUB1, NR1I3, CLK1, FAM124A, XK, CXXC4, ANKRD1, ONECUT2, H2AX, RBMS1, MAPK12, TEDC1, HAS2, ZSCAN30, KIF24, CKAP2L, INPP1, OMD, USP16, AVIL, MDM4, H4C14, PPIG, KIF20A, SLC7A1, KIF3A, PTX3, LGI4, PCYT1B, THOC2, KNTC1, BBS4, TIA1, PRICKLE2, COL22A1, GPATCH4, HNRNPDL, KRR1, DENND2D, PIMREG, PCM1, SEMA4G, WASHC4, SLK, DNM1L, ACAT2, PRRG1, RNF207, PYCARD, PWWP2A, LGALS2, YTHDC1, ANKRD23, EEIG2, FERMT3, SEPTIN7, LRRC39, LRIF1, ATF5, RGS8, KIF22, CASP4
